Paper: PMC4312118
Source: Rummagene, which extracts columns of genes from supplementary tables. Genes are given as human symbols even where the study used another organism, and not in the table's order.

Column: cam40004-0056-sd5.xls-FIGO-G2vsG1-Symbol
Caption: grade 2 tumors (but not FIGO grade 2 tumors) comprise a molecularly distinct entity. **Table S1**
Genes (69): ADAM28 ADRM1 AGBL2 ALDH3B1 APMAP BBOF1 BCAS3 BUB1B C11orf16 C11orf24 CAP1 CAPZB CCDC170 CCNO CDC20 CDKN1A CFAP410 CFAP45 CFAP69 CLXN CYP27A1 DCLRE1B DLEC1 DNAAF1 DNAH3 DNAI1 DRC3 DUOX1 DZANK1 DZIP3 EFHC1 EIF4A3 EIF5B FBXL2 FHOD3 FOXK2 HDAC1 IDH1 IFT81 IFT88 IGSF9B LRRC23 MZF1 NELL2 NME5 NXF3 POLR2G PREB PSMB2 PSMB4 RAB36 RIMS2 RRAGC SEC22B SHC2 SNCAIP SRD5A2 SYNE1 TMEM120B TMEM231 TPPP3 TRAF3IP2 TSNAXIP1 TSPOAP1 TUBA4B UAP1 WHRN YWHAB ZBBX

Column: cam40004-0056-sd5.xls-FIGO-G3vsG1-Symbol
Caption: grade 2 tumors (but not FIGO grade 2 tumors) comprise a molecularly distinct entity. **Table S1**
Genes (74): ADAM28 AGBL2 APMAP ARL4D BBOF1 BCAS3 BUB1B C11orf16 CAP1 CAPZB CCDC170 CCNB2 CDC20 CDKN1A CEP55 CFAP410 CFAP45 CFAP69 CLXN CRLF1 CYP27A1 DDX39A DLEC1 DNAAF1 DNAH3 DNAI1 DRC3 DUOX1 DUSP4 DZANK1 DZIP3 EFHC1 EIF4A3 FBXL2 FHOD3 FOXJ1 FOXK2 IDH1 IFI30 IFT38 IFT46 IFT81 IFT88 IGSF9B KIF2C LRRC23 MUC5B MZF1 NELL2 NME5 NXF3 PRAME PSMB4 RAB36 RIMS2 RRAGC SEC22B SHC2 SLC39A1 SNCAIP SRD5A2 SYNE1 TMEM120B TMEM231 TMPRSS2 TPPP3 TRAF3IP2 TSNAXIP1 TSPOAP1 TUBA1C TUBA4B UBE2C WHRN ZBBX

Column: cam40004-0056-sd5.xls-Silverberg-G2vsG1-Symbol
Caption: grade 2 tumors (but not FIGO grade 2 tumors) comprise a molecularly distinct entity. **Table S1**
Genes (12): A4GALT ALPP APOBEC3C BLTP2 CHGA FOXD1 IFT20 MPST MUC5AC MUC5B POLDIP2 TRAF4

Column: cam40004-0056-sd5.xls-Silverberg-G3vsG1-Symbol
Caption: grade 2 tumors (but not FIGO grade 2 tumors) comprise a molecularly distinct entity. **Table S1**
Genes (58): A4GALT ALPP APOBEC3C ATAD2 BLTP2 CDC20 CDK1 CDKN3 CHGA CKS2 CRLF1 DTL DUSP4 ESPL1 EZH2 FANCI FCN1 FLG FLII FLOT2 FOXD1 GMNN IFT20 KIF11 KIF4A MAP2K2 MARCO MCM6 MELK MFN1 MPST MUC5AC MUC5B NCAPD3 NUSAP1 ORC6 PEMT POLDIP2 POLQ PRC1 PTTG1 RACGAP1 RAD51AP1 RETN RPS27L RRM2 SDF2 SHC2 ST6GALNAC2 TNFAIP1 TNFRSF10C TPX2 TRAF4 TRIP13 TROAP XPO1 ZMYM3 ZWINT

Column: cam40004-0056-sd5.xls-Silverberg-G3vsG2-Symbol
Caption: grade 2 tumors (but not FIGO grade 2 tumors) comprise a molecularly distinct entity. **Table S1**
Genes (38): ATAD2 BRAF CCDC6 CDC20 CDC45 CDCA4 CDK1 CDKN3 DEK EZH2 FANCI FEN1 FLII GMNN HSPA4 ITCH KDM4B KIF4A MCM3 MCM4 MRPS16 NCAPD3 NCAPG2 NUP153 PCLAF PNPLA6 RACGAP1 RAD21 RRM2 SHC2 SRSF6 TAF2 TRADD TRIM24 TTK USP1 VPS37B ZWILCH
